Gene lists read by software from the paper's tables and supplementary files (Rummagene). Names were converted to human gene symbols, whatever the organism studied; row order is not kept.

Genes (10): C12orf57 C2 C3 C4A C5 C6 C7 C9 PLAC8 SUPT20H
Column: v1.xml-TABLE_2-Clone

Paper: PMC3410536
